Paper: PMC9076865
Source: Rummagene, which extracts columns of genes from supplementary tables. Genes are given as human symbols even where the study used another organism, and not in the table's order.

Column: 41467_2022_30259_MOESM4_ESM.xlsx-Differential_Expression-Unnamed_1
Genes (130): AGRN, ALDOC, ANKRD37, ANXA1, APELA, ATP5MC2, BARHL1, BCL6, BHLHE40, BST2, C11orf68, CCN1, CDC42EP5, CDK2AP2, CERS1, CHRD, CLU, COL1A2, COL3A1, COL6A3, COXFA4L2, CRLF1, CYGB, DCN, DUSP23, EEF1A2, EFEMP2, EFNA2, EFS, EGLN1, EMILIN1, EMP3, ENDOG, FABP7, FAM174C, FBXL19, FEZF2, FGFBP3, FLNC, GDF1, GSTP1, HHEX, HILPDA, HSD17B7, HSPB2, IGF2, IGFBP2, IGFBP5, INO80E, INS-IGF2, INSIG2, KCNK6, KCTD17, KDM3A, KRT19, LAMTOR2, LGALS1, LHX5, LMCD1, LMO1, LRAT, MAP2K5, MAP3K10, MEIS3, MIDN, MMP9, MRPL2, MSMO1, MTHFD1L, NBL1, NDUFA11, NDUFB11, NDUFS7, NELFA, NFATC4, NGFR, NICOL1, NR2F2, NYAP1, ODC1, P4HA1, PABPC1L, PAMR1, PFKFB4, PFKL, PFN1, PLAT, PLD3, PPP1R1A, PPP1R35, PTGS1, PTMS, RAB20, RABAC1, RCCD1, RNASEK, ROMO1, RPL8, RPS4Y1, RSPO1, RSPO3, SEMA6B, SFRP2, SH2D3C, SHISA5, SLC16A9, SLC29A4, SLC2A1, SPON2, TLCD3B, TMEM102, TMEM132C, TMEM134, TMEM158, TMEM54, TMSB10, TPBG, UTF1, VEGFB, WLS, WNK2, WNT7B, WNT8B, ZIC4, ZNF257, ZNF676, ZNF728, ZNF729, ZNF787, ZNF99

Column: 41467_2022_30259_MOESM4_ESM.xlsx-Differential_Expression-Unnamed_6
Genes (82): AMOTL2, ANKRD11, ANOS1, APC, BCOR, BMP2, BRPF1, CDK12, CER1, CHAC1, CNPY1, DCC, DGCR8, DIDO1, DSEL, FEM1A, FGF8, FN1, GATA4, HNF4A, IHH, IKZF5, IQSEC2, JADE1, JMJD1C, KLHDC7A, KLHL15, KLHL21, LEFTY1, LEFTY2, LGR5, LRRC8A, MID1, MUC6, N4BP3, NHLH1, NODAL, NOL9, NOP2, NUP98, P2RY11, PDPR, PHLPP2, PITX2, PLAGL2, PLK2, PMEPA1, PMM2, PPP1R16B, PPRC1, PREX2, PRKAB1, RAB12, RAP2C, RIPK1, RPRD1B, RRP1B, SALL3, SCAF8, SETD1A, SLC30A1, SRCAP, STMN2, STOX2, TAF5L, TASOR2, URB2, UTP14A, UTP15, VTN, WDR44, YTHDF1, YTHDF2, ZFTA, ZFX, ZMPSTE24, ZNF275, ZNF281, ZNF398, ZNF451, ZNFX1, ZSCAN25

Column: 41467_2022_30259_MOESM4_ESM.xlsx-Differential_Expression-Unnamed_11
Genes (10): BNIP3, COXFA4L2, CPT1B, EMX2, FABP7, FEZF1, LGI1, PFKFB4, SIX3, ZIC1

Column: 41467_2022_30259_MOESM4_ESM.xlsx-Differential_Expression-Unnamed_16
Genes (712): A2M, AACS, ABHD17A, ABL2, ACHE, ACTA1, ACTB, ADAMTS10, ADAMTS2, ADAMTSL4, ADAT3, ADGRA2, ADGRB1, ADM2, ADM5, ADRA1D, ADRA2C, ADRM1, AFP, AGRN, AHSG, AIRE, AJM1, AKT1S1, ALDOA, ALKBH4, ALKBH6, ALPK2, AMH, ANKHD1, ANKRD9, ANO8, ANPEP, ANTKMT, APBA3, APCDD1L, APOA1, APOA2, APOE, ARC, ARHGAP22, ARHGAP23, ARHGAP39, ARIH1, ARMC5, ARTN, ASPG, ASTN2, ASXL1, ATF5, ATG3, ATP11A, ATP13A1, ATP13A2, ATP6V0C, B4GALNT4, BAALC, BACE1, BAG3, BAIAP2L2, BBC3, BBS5, BCAR1, BEGAIN, BHLHA9, BICRA, BMP4, BMPER, BRF1, BRSK2, BTBD7, C11orf96, C1QTNF1, C1orf122, CACNA1B, CADM2, CALY, CAMK2N1, CAMK2N2, CASKIN1, CBX4, CBX6, CCDC106, CCDC120, CCDC85B, CCN1, CD248, CD44, CD81, CDC25A, CDC42EP1, CDC42EP5, CDH15, CDHR5, CDIPT, CDT1, CDX1, CDX2, CEBPB, CEBPD, CERCAM, CERS1, CFAP410, CFC1, CFC1B, CFD, CHAT, CHD5, CHI3L1, CHPF, CHST12, CHST8, CILP2, CITED4, CKB, CLASRP, CLDN23, CLDN3, CLDN4, CLDND2, CLEC11A, CLUH, CMTM8, CNRIP1, CNTFR, COL18A1, COL1A1, COL23A1, COL26A1, COL3A1, COL4A2, COL5A1, COL6A2, COLEC12, COMTD1, COX5A, CPSF1, CRACDL, CREBBP, CREG2, CRH, CRHBP, CRLF1, CRTC1, CSF3, CSPG4, CST3, CTBP1, CTNND2, CTSD, CTU1, CTXN1, CXCL12, CXCL2, CXCL3, CXCL8, CYBA, CYGB, CYP1A1, D2HGDH, DACT3, DBN1, DCAF12L1, DCAF12L2, DCDC2C, DCN, DES, DGCR2, DIO3, DKK3, DLGAP3, DLL3, DLX3, DMPK, DMWD, DNAJC30, DNER, DNM1, DNMT3A, DOCK9, DOHH, DOK2, DOK3, DRD4, DUSP15, DUSP22, DUSP23, DUSP8, DYRK1B, EBF4, EBI3, ECM1, ECRG4, EEF1A2, EEIG1, EFEMP2, EFHD1, EFHD2, EGR1, EIF3J, ELFN1, EMC10, EMILIN1, EMILIN2, ENG, ENTPD2, EPAS1, EPHA8, EPHB3, EPN3, EPPK1, ERF, ETNK1, EVA1B, EVA1C, EVX1, EXOC3L2, EXOSC6, F2RL3, F3, FAAP20, FAM110A, FAM120C, FAM174A, FAM174B, FAM174C, FAM20A, FAM229A, FAM53A, FAM89A, FASN, FAXC, FBLL1, FBRSL1, FBXL15, FBXO11, FGB, FGFR4, FGFRL1, FGG, FIZ1, FJX1, FKBP1A, FLNA, FLNC, FMOD, FOS, FOSB, FOXC2, FOXD1, FOXD3, FOXF1, FOXI3, FOXL2, FOXQ1, FTH1, FZD10, FZD7, FZD8, GADD45G, GALNT2, GALNT9, GAS2L1, GAS6, GATA2, GATA4, GATA5, GATA6, GDF1, GDF15, GDF6, GGN, GLIS1, GLTPD2, GMDS, GMIP, GOSR1, GPR135, GPR153, GPSM1, GRAP2, GRIN1, GRM4, GTF2E2, GTF2I, H2AX, HAGHL, HAPLN1, HCN2, HES3, HES4, HES7, HFE, HGFAC, HHEX, HIC1, HLA-A, HLA-B, HLX, HOXA3, HOXB2, HOXB3, HOXB5, HOXB6, HOXB8, HR, HS3ST3A1, HSF1, HSPB1, HSPB6, HUS1B, IDUA, IER2, IER5L, IGFBP4, IGFBP7, IL17B, IL17RC, IL17RE, IL1B, IL4I1, INAFM1, INAVA, INSM1, IRAK1, IRF2BP1, IRS1, IRS2, IRX4, ITPK1, JPH3, JUND, KCNF1, KCNK12, KCP, KHDRBS3, KIF26A, KIRREL3, KISS1, KLF16, KLF4, KLRG2, KREMEN2, KRT10, KRT19, KRTAP10-12, L1CAM, LACTB, LAMA5, LAMB3, LCN15, LENG8, LGALS1, LGR5, LINGO3, LMNA, LOXL1, LRFN3, LRP5, LRRC32, LRRC4B, LRRC73, LRRN1, LRRN4, LRRN4CL, LRRTM1, LSR, LTB4R2, LTBP3, LTBP4, LY6H, MADCAM1, MAFB, MAFF, MAL2, MAP1S, MAP2K2, MAP2K3, MAP2K7, MAP3K10, MAPK7, MAPT, MATN3, MBOAT7, MCAT, MDH2, MELTF, MEMO1, MESP1, MESP2, METRN, METRNL, MEX3D, MFSD12, MIB2, MIER2, MIIP, MMP1, MMP14, MMP17, MMP23B, MMP25, MMP28, MMP3, MMP9, MOGS, MRGPRF, MSX1, MSX2, MT2A, MTHFD1L, MTSS2, MUC1, MUC2, MUC5B, MXRA8, MYADM, MYO1F, MYO6, MZF1, NCLN, NCOR2, NDUFS7, NECTIN2, NELFA, NEUROG1, NFATC1, NFATC2, NFIC, NFIX, NFKBIB, NKD2, NKX1-2, NKX2-5, NME3, NMRK2, NMU, NOCT, NOP53, NOTUM, NPDC1, NPW, NPY, NR2F6, NRARP, NRG2, NRP1, NRTN, NTN5, NUDT8, NYAP1, OAF, OLFML2B, OSCAR, OSR2, P3H1, PAK4, PALLD, PARP10, PATZ1, PCDH8, PCDHB5, PCDHGA10, PDCD1, PDGFRA, PDLIM7, PFN1, PGF, PHLDA2, PIM1, PIP5K1C, PITPNM1, PITX1, PLD3, PLEKHA5, PLPPR2, PLPPR3, PLPPR5, PLVAP, PLXNA2, PLXNB2, PNMA1, PNPLA2, POU3F1, POU3F2, PPP1R16A, PPP1R1A, PPP1R35, PRAG1, PRDM6, PRELID3A, PRKACB, PRKAR1A, PRKAR2A, PROB1, PROSER2, PRR12, PRR22, PRR5, PRR7, PTGER1, PTGIR, PTGS1, PTH1R, PTPMT1, PURG, PWWP2B, RAB11B, RAB11FIP3, RAB26, RAB43, RAB6B, RABAC1, RADIL, RASD1, RBBP8NL, RBFOX3, RBM15B, RBM38, RBP4, RBPMS, RCN2, REEP6, RELT, REX1BD, REXO1, RHBDL1, RHOB, RILPL1, RIN3, RNF113B, RNF126, RNF215, RPRML, RRAS2, RTL8B, RTL8C, RTN4, RTN4RL2, RUNX1, SAC3D1, SACK1E, SALL3, SAMD14, SCAF1, SCARF2, SCART1, SCRIB, SCT, SDF4, SELENOV, SEMA6B, SESTD1, SETD6, SEZ6L, SF3A1, SF3A2, SFPQ, SFRP2, SGSH, SH2B2, SH2D3C, SH3BP1, SH3RF3, SIK1, SIPA1, SIX2, SIX5, SLC15A3, SLC22A31, SLC29A4, SLC2A4RG, SLC2A8, SLC39A4, SLC49A3, SLC52A2, SLC66A1, SLC67A1, SLC6A8, SLC75A1, SLC7A5, SLCO2A1, SLX1A, SLX1B, SMIM1, SNAI1, SNAI2, SNCB, SNORC, SNX18, SOBP, SOCS1, SOCS3, SOD3, SOX17, SOX7, SOX8, SP6, SPEG, SPHK1, SPNS1, SPON2, SPPL2B, SSTR5, STK11, SUFU, SYNPO, SYPL2, TACSTD2, TADA2B, TAF6, TBC1D17, TBX2, TBX3, TBX6, TBXT, TCERG1L, TCFL5, TFAP2A, TFEB, TGFB1, TGM2, TH, THBS1, TIGD5, TMEM119, TMEM121B, TMEM130, TMEM132A, TMEM145, TMEM200C, TMEM201, TMEM238, TMEM250, TMEM259, TMEM263, TMEM278, TMEM59L, TMEM64, TNC, TNFRSF18, TNFRSF6B, TNK2, TNRC18, TOX2, TP53I13, TPGS1, TRABD2B, TRAPPC12, TRIM11, TRIM47, TRMT61A, TRNP1, TSPAN10, TSPO, TTR, TTYH3, TUBB4A, TUSC1, TWIST1, TYMP, UBALD1, UBALD2, UBAP1L, UFSP1, UPK2, UPK3B, VAMP2, VASN, VGF, VGLL2, VIM, VSIR, VSTM2L, VTN, VWA1, WFIKKN1, WHRN, WNK2, WNT11, WNT5A, WNT5B, WNT8A, WTIP, XKR7, YJU2B, YRDC, YTHDF2, YY1, ZAP70, ZBED3, ZBTB45, ZBTB7A, ZBTB7B, ZDHHC24, ZDHHC8, ZFP36, ZFP36L2, ZFPM1, ZMYND19, ZNF213, ZNF219, ZNF296, ZNF414, ZNF503, ZNF575, ZNF579, ZNF628, ZNF703, ZNF787, ZNF865, ZNHIT2

Column: 41467_2022_30259_MOESM4_ESM.xlsx-Differential_Expression-Unnamed_21
Genes (269): ACSS2, ADAT3, ADISSP, AGAP3, ALDOA, ALDOC, ALKBH7, ANAPC11, ANKRD9, APRT, ARID5A, ARL2, ARRB1, ARSL, ATP5F1D, ATP5MC2, ATP5ME, BACC1, BAD, BAX, BHLHE41, BNIP3, BTBD17, C19orf81, C1QL1, C1orf122, CCDC28B, CCDC85B, CCNO, CD300A, CDA, CDC42EP5, CDK2AP2, CEBPA, CHCHD2, CHRD, CITED4, CNTFR, COL2A1, COMMD4, COPS9, COX14, COXFA4L2, CPT1B, CRIP2, CST1, CTXN1, CXCR4, CYBA, CYP26A1, DDIT4, DGCR6L, DLK1, DNAJC4, DPEP3, DPM3, DRD4, DUSP23, EGLN1, ELOB, EMX2, ENHO, EOMES, EPHB3, ESPN, EVA1B, F12, F8A1, FAAP20, FABP7, FAM110A, FAM162A, FAM174C, FAU, FBXL15, FEZF2, FGF8, FNDC10, FOXA2, FOXB1, FOXG1, FZD2, GAD1, GAL, GATA6, GBX2, GCHFR, GDF9, GGN, GNB1L, GPX1, GPX4, GSC, GSTP1, GUK1, H1-2, H1-3, H2BC17, HAGHL, HCFC1R1, HES4, HES6, HHEX, HLA-DQB1, HPN, HSPB1, IER5L, IFI27L2, IFT27, IGFBP2, KCTD17, KDM6B, LAGE3, LAMTOR4, LHX5, LMNTD2, LMO1, LMO3, LSM7, MAGED4, MAGED4B, MAP3K10, MCRIP1, MCRIP2, MDFI, MDH2, MEIS3, METRN, MIB2, MIF, MIIP, MIXL1, MKRN3, MLST8, MMP17, MMP9, MMRN1, MPG, MRPL2, MRPL41, MTFP1, MVD, MXD3, MZT2A, MZT2B, NAA38, NDUFA11, NDUFB11, NDUFB2, NDUFB7, NDUFS7, NICOL1, NME2, NME3, NNAT, NR2F1, NT5M, NTHL1, NUDT14, OBSL1, PCSK1N, PDLIM2, PFKFB4, PGK1, PGM1, PHETA1, PIDD1, PLEKHJ1, POLR2L, POU3F1, POU3F3, PPFIA4, PPP1R16A, PPP1R35, PRDX2, PRR7, PRRT2, PSMB10, PTMS, PYDC1, RAB25, RABAC1, RASSF7, RAX, RBM38, REX1BD, RHOH, RNF181, ROMO1, RPL10, RPL13, RPL18, RPL28, RPL31, RPL34, RPL37A, RPL41, RPL8, RPLP1, RPLP2, RPP25L, RPS10, RPS12, RPS17, RPS19, RPS21, RPS29, RPS3, RPS3A, RPS9, RPSA2, RSPO1, RSPO3, SCAND1, SDF2L1, SELENOH, SFN, SIX3, SIX5, SLC16A3, SLC27A5, SLC33A2, SLC75A1, SMOC1, SNRPD2, SOX1, SOX17, SP5, SPAG4, SRRM5, TBXT, TEDC1, TIMM13, TMEM134, TMEM160, TMEM256, TMEM88, TMSB4X, TMUB1, TOMM7, TRAPPC5, TRAPPC6A, TRMT112, TRPM2, TRPT1, TSGA10IP, TST, TXNIP, UBE2S, UBL5, UPK1A, UQCC3, UTF1, VEGFB, WDR54, WDR86, WNT7B, WNT8B, ZFPM1, ZIC1, ZIC4, ZNF358, ZNF414, ZNF428, ZNF444, ZNF524, ZNF581, ZNF787, ZNRD2

Column: 41467_2022_30259_MOESM4_ESM.xlsx-Differential_Expression-Unnamed_26
Genes (232): AASS, ABCC4, ABL2, AGO2, AHNAK, AHNAK2, AKAP9, ALCAM, ALDH1L2, ANKRD12, ANKRD33B, ANO6, ANPEP, ANXA1, APELA, APOD, ARID5B, ASCC3, ASXL2, B3GALT1, B3GALT5, BDP1, BOD1L1, BRCA2, CACNA2D1, CADM2, CAV1, CCDC144A, CD109, CD44, CDCP1, CDH13, CDKL5, CEMIP, CHI3L1, CNOT1, CNTN1, CNTNAP3, COL12A1, COL6A3, CPM, CPT1A, CREB3L2, CXADR, CXCL8, DCN, DDI2, DDR2, DOCK5, DPP4, DST, DYNC2H1, EGFR, EIF2AK2, ELOVL2, EMP1, EPAS1, EREG, F2RL2, FAT1, FGF5, FHIP1A, FLNC, FLT1, FN1, FRAS1, GALNT5, GCNT4, GNPTAB, GPNMB, GREM1, GUCY1A2, HERC1, HHIP, HIPK1, HIPK2, HMBOX1, HRNR, IGFBP5, IL13RA2, IL1B, IL6ST, INHBA, ITGA1, ITGA11, ITGA2, ITGA9, ITSN2, KCNA1, KCNMA1, KDM5D, KNL1, LAMA4, LATS1, LCOR, LIMCH1, LMBRD2, LNPEP, LOX, LOXL4, LPAR4, LPP, LRAT, LUM, MACF1, MAN1A2, MAP1A, MAP1B, MARVELD2, MGLL, MICAL2, MINDY2, MME, MMP1, MMP3, MUC6, MXRA5, MYO9A, MYOF, NBEAL1, NCOA2, NCOR1, NEB, NEDD4, NFAT5, NFIB, NFIX, NHSL2, NIPAL1, NOTCH2, NR3C1, NRK, NRP1, NT5E, ONECUT2, OSMR, PAG1, PALM2AKAP2, PAPPA, PCDH18, PCDH7, PCDHA6, PCDHGA10, PCLO, PDGFRA, PHACTR2, PHF3, PIKFYVE, PLPPR4, POMK, PPM1L, PRICKLE1, PRRX1, PSG4, PTGS1, PTGS2, PTPN11, PTPN14, PTPRK, RAB39A, RAB3B, RAD54L2, RALGAPA1, RAPGEF6, REL, RNF213, ROR1, SAMD4A, SCG2, SERPINB9, SGMS2, SLC16A7, SLC16A9, SLC38A1, SLC7A11, SLC7A2, SP100, SPTBN1, SYT10, SYT14, TBX3, TENM3, TENT5A, TET2, TEX15, TGM2, THBS1, THRB, TIMP3, TMPPE, TNC, TNRC6B, TRHDE, TRIM71, TTBK2, TTN, UBXN7, UNC5D, USP9Y, VCAN, VGLL3, VPS13A, VPS13B, VPS13C, WNT5A, ZBED6, ZBTB20, ZHX1, ZIM2, ZNF107, ZNF121, ZNF141, ZNF177, ZNF208, ZNF221, ZNF257, ZNF37A, ZNF480, ZNF483, ZNF492, ZNF528, ZNF559, ZNF559-ZNF177, ZNF572, ZNF676, ZNF714, ZNF728, ZNF729, ZNF791, ZNF98, ZNF99, ZSCAN18

Column: 41467_2022_30259_MOESM4_ESM.xlsx-Differential_Expression-Unnamed_31
Genes (83): ACAT2, AK4, ALDOC, ANAPC11, APRT, ARLN, ATP5MK, BNIP3, CCL26, CENPV, CHCHD2, COX7C, COXFA4L2, CPT1B, CRABP1, CSRP2, DBI, DDIT4, EGLN1, ELOB, ENO1, FABP7, FAM162A, FDPS, FEZF1, FGF17, FOXA2, GCHFR, GPX1, GUCA1A, H1-2, IGFBP2, LDHA, MTFP1, MYL6, MYL6B, NDUFA13, NME1-NME2, NME2, NPM3, PDK1, PFKFB3, PFKFB4, PGK1, PGM1, PRDX2, RHOH, RIMKLA, RND2, RPL13A, RPL24, RPL27A, RPL34, RPL35, RPL37A, RPL9, RPLP1, RPS10, RPS10-NUDT3, RPS13, RPS19, RPS2, RPS20, RPS21, RPS27, RPS29, RPS3, RPS3A, RPS9, RPSA, SAP30, SELENOW, SMIM3, SNRPG, SRI, TMSB4X, TOMM7, TPI1, TXNDC17, UBL5, UQCRH, ZIC2, ZIC5

Column: 41467_2022_30259_MOESM4_ESM.xlsx-Differential_Expression-Unnamed_36
Genes (651): ABCC3, ABL2, ABO, ACTL10, ACTL7B, ACY3, ADAM12, ADAMTS2, ADAMTS9, ADCYAP1, ADGRA1, ADGRA2, ADGRF3, ADGRG6, ADORA1, AEBP1, AFF3, AFP, AGAP2, AGFG2, AGPAT3, AGRN, AHNAK, AHNAK2, AIRE, AJM1, ALDH3B2, ALPI, ALPK2, ALPP, ALX4, AMN, ANGPTL8, ANKK1, ANPEP, APBB1IP, APLNR, APOA1, APOA2, APOB, APOBR, AQP6, ARID5B, ASB10, ASB18, ASIC2, ATP11A, ATP2B3, AVPR2, B3GNT6, B4GALNT2, BAALC, BAHCC1, BCL3, BEGAIN, BGN, BHLHE23, BMP4, BMP5, BMPER, BSN, BTBD19, BTBD7, C10orf71, C11orf21, C1QL4, C1QTNF8, C3, CABP2, CACNA1G, CACNG5, CALML3, CAMK2B, CATSPER1, CATSPERG, CATSPERQ, CBFA2T3, CBX4, CCDC185, CCDC80, CCER2, CCL2, CCN1, CCN4, CD22, CD248, CD44, CDC42EP5, CDH11, CDH12, CDH13, CDH22, CDHR5, CDX2, CEBPA, CELF6, CEMIP, CFAP74, CFD, CFI, CHD5, CHI3L1, CHL1, CHRNA1, CHRNA4, CHRND, CHST1, CILP2, CIMAP1C, CLIC6, CNGB1, COL12A1, COL1A1, COL1A2, COL20A1, COL25A1, COL5A1, COL5A2, COL6A3, COMP, CPED1, CRACDL, CREB3L3, CSF2RB, CSF3, CSPG4, CSRNP1, CT47B1, CTRB2, CXCL1, CXCL8, CXCR3, CYP1B1, CYP24A1, CYP26B1, CYP2W1, DACT3, DCAF12L1, DCHS1, DCLK2, DCN, DDR2, DLC1, DLX1, DLX2, DLX3, DMRTB1, DNAJB8, DNER, DOK7, DRD4, DSCAML1, DUOX1, EBF1, EBF4, EDN3, EGR1, EGR2, EGR3, ELFN1, EMILIN1, EMP1, EN2, ENG, ENPP7, ENTPD8, EPAS1, EPHB3, EPPK1, EVPL, EVX1, F2RL3, FAM163A, FAM20A, FAM222A, FAM47C, FAT1, FBN1, FBN2, FBXL8, FCER2, FEV, FGA, FGB, FGF10, FGFR3, FGFRL1, FITM2, FLG, FLI1, FLNC, FMNL1, FMOD, FN1, FNDC1, FOS, FOSB, FOXC1, FOXC2, FOXD2, FOXE1, FOXF1, FOXF2, FOXI1, FOXN1, FREM1, FRMD1, FUT5, FUT7, FZD10, FZD8, GABRR1, GALNT9, GASK1B, GATA2, GATA3, GBX1, GCGR, GDF10, GGN, GGT5, GGT6, GLIS1, GNAT1, GOLGA6L22, GOLGA7B, GPBAR1, GPR132, GPR152, GPR179, GPR4, GPR78, GPSM1, GREM1, GRHL3, GRIA2, GRIN1, GRIN2C, GZMM, HAND1, HAPLN1, HELZ2, HEPACAM, HES2, HGFAC, HIC1, HIVEP3, HK3, HLX, HMCN1, HMCN2, HMGA2, HOXA10, HOXA11, HOXA3, HOXA4, HOXA5, HOXA7, HOXA9, HOXB2, HOXB3, HOXB5, HOXB6, HOXB8, HOXC10, HOXC11, HOXC12, HOXC4, HOXC6, HOXC9, HOXD1, HOXD10, HOXD11, HOXD13, HOXD3, HOXD8, HS3ST6, HSPG2, HTRA1, ICAM1, IFI44L, IFNL3, IGFBP1, IGFBP5, IGFBP7, IGFN1, IHH, IL17REL, IL1B, INHBB, INSM1, INSRR, IQCN, IRGC, IRS2, IRX3, ISLR, ISLR2, ITGA10, ITGA11, ITGA8, ITGAD, ITGB2, ITGB4, ITIH1, ITPRIPL2, IZUMO4, JCAD, JPH2, JUNB, KANK4, KCNA1, KCNA5, KCNC1, KCNH4, KCNJ12, KCNN2, KCNT1, KCP, KIF26B, KLF2, KLHDC7B, KLHL29, KLHL30, KLHL34, KLK9, KPRP, KRT3, KRT77, KRT9, KRTAP10-1, KRTAP10-10, KRTAP10-3, KRTAP10-4, KRTAP10-5, KRTAP10-6, KRTAP10-8, LAMA4, LCN15, LCN6, LDB3, LGI3, LGR5, LINGO3, LPAR1, LRAT, LRRC32, LRRC55, LRRC73, LRRN4, LRTM2, LSP1, LTBP2, LTBP3, LTK, LUM, LYPD2, LYPD4, MAB21L2, MADCAM1, MAG, MAPT, MATN1, MEOX1, MEOX2, MESP1, MIB2, MIDN, MLC1, MLNR, MMP1, MMP28, MMP3, MMP9, MRGPRG, MRGPRX3, MROH5, MSLN, MSX1, MTSS2, MUC1, MUC12, MUC16, MUC4, MUC6, MXRA5, MYADM, MYBPC3, MYH7B, MYO15A, MYO16, MYO1G, MYO7B, MYRF, NCOR2, NEFM, NEU4, NFAM1, NFIC, NFIX, NID1, NID2, NKX1-1, NKX2-1, NKX2-5, NOTCH2, NPHS1, NPPC, NPR3, NR2F1, NR2F2, NR4A1, NRP1, NT5E, NTN3, NTN5, NTRK1, NXNL2, OAF, OBP2A, OLFML2B, OPN4, OR5C1, OTOF, OTOG, OTOP1, OTP, P2RY2, P2RY6, PALLD, PAPPA, PARM1, PARP10, PCDH7, PCDH8, PCDHGA10, PCOLCE, PDE10A, PDE7B, PDGFRA, PDGFRB, PDX1, PEAK3, PEAR1, PGLYRP2, PHETA1, PHLDA2, PIP5K1C, PKP1, PLA2G2F, PLA2G4D, PLCH2, PLD4, PLEKHN1, PLVAP, PLXNA2, PLXNB3, PODN, POLR2A, POM121L12, POU3F3, POU4F3, PRDM16, PRDM6, PRF1, PROB1, PRODH2, PRR21, PRR23C, PRRX1, PRSS41, PRSS56, PRTN3, PSMB11, PTCH2, PTGS1, PTGS2, PTH1R, PTX4, PVALEF, RAB43, RAB44, RADIL, RAI1, RASD1, RAX2, RBMXL3, RBP3, RBPMS, RELN, RHOBTB3, RHOJ, RIN3, RIPOR1, RIPPLY3, RNF186, RNF222, RNF223, RP1L1, RRAD, RSPH6A, RTN4, RTN4RL2, RTP5, RUNX1, SACK1A, SACK1E, SAMD5, SCARF2, SCART1, SCG2, SCUBE1, SCUBE3, SERPINB2, SERPINB9, SERTAD4, SFPQ, SFRP4, SH3RF3, SH3TC1, SHANK1, SHOX2, SIGLEC1, SIK1, SIX2, SKOR1, SLC12A3, SLC22A11, SLC22A12, SLC22A13, SLC22A6, SLC25A47, SLC26A1, SLC29A4, SLC34A1, SLC34A3, SLC39A4, SLC4A1, SLC6A17, SLC6A18, SLC6A19, SLC7A5, SLCO2A1, SLIT1, SLIT3, SNAI2, SNED1, SOAT2, SOBP, SOD3, SOX18, SOX6, SOX7, SOX8, SOX9, SP6, SPARCL1, SPATA21, SPATA32, SPMAP2, SPMIP8, SPON2, SPTBN4, SSC5D, SSTR4, STOM, SYCN, SYNPO, SYNPO2L, TBKBP1, TBX1, TBX15, TBX2, TBX3, TFAP2A, TGFB1, TGFBI, TGM2, TH, THBD, THBS1, TIMP3, TLR4, TLR9, TLX1, TMEM119, TMEM130, TMEM132E, TMEM158, TMEM229B, TMEM59L, TMEM61, TNC, TNFAIP3, TNFRSF13B, TNFRSF18, TNNT3, TNRC18, TNS1, TPRX1, TRARG1, TRIL, TRIM50, TRIM67, TRIM7, TRIM71, TRPM4, TRPM5, TSHZ1, TSHZ2, TTBK1, TTC22, TTLL10, TTR, TTYH3, TWIST1, TYMP, UNC5C, UPK2, UROC1, UTF1, UTS2R, VASN, VCAM1, VDR, VGF, VGLL2, VIM, VSIR, VTN, WDR97, WNK4, WNT5A, WNT6, ZAN, ZAP70, ZEB1, ZFP36, ZFP41, ZFYVE28, ZNF208, ZNF213, ZNF366, ZNF503, ZNF536, ZNF541, ZNF575, ZNF676, ZNF703, ZNF729, ZNRF4
